Paper: PMC12901393
Source: Rummagene, which extracts columns of genes from supplementary tables. Genes are given as human symbols even where the study used another organism, and not in the table's order.

Column: fpubh-13-1757145.nxml-Table_3-Quantitative_method
Genes (8): ATP5PF, F10, F11, F2, F3, F7, F8, F9

Column: Table_1.docx-2-Serial_number
Genes (10): ATP5PF, F10, F11, F12, F2, F3, F5, F7, F8, F9
